Gene lists read by software from the paper's tables and supplementary files (Rummagene). Names were converted to human gene symbols, whatever the organism studied; row order is not kept.

Genes (272): EPHA7, WRN, INPPL1, EIF4G1, NACA, CLTCL1, SVEP1, BLTP1, RASA2, FLNA, HERC1, ROS1, SETBP1, IRS2, DOCK4, MYCN, FANCA, MUC16, DIDO1, MAP3K11, SPRR3, HSP90AA1, KLK2, PTPRD, DOT1L, COL2A1, CYP2C8, MYO1D, NEK1, RPGR, ETV4, CYSLTR2, IKBKB, SMURF2, FN1, DHX35, NIPBL, EGFR, WAS, TET2, TRIP11, ABCB1, TLR4, FBN2, SPATA6, NOTCH1, TPR, AXIN2, SH3PXD2A, CDH11, BCR, PTPN13, TJP1, RNF43, CHD3, ARHGEF10L, GPC5, BCL2, RALGDS, MDN1, PTPRB, LMNA, ANXA6, COBLL1, SEC23B, FAT4, ATIC, NFATC4, FAT2, CNTRL, CNOT1, FAT1, ASPM, PLEC, DNM2, HIP1, KDR, FGFR4, CCDC6, ABL2, FUS, RARA, AFF3, DICER1, ARID2, SETD1B, ZNF638, SOS1, GOPC, GRM3, PLXNB2, ZNF91, FLT3, NEB, CDKN1A, TFEB, BRIP1, MAML2, MYH11, FBLN2, SPEN, SIRPA, ARHGAP32, BRCA2, CTTN, DNMT3A, AKAP9, DNMT1, STARD13, DST, SPEG, ZNF292, DCP1B, TCF7, MLH1, PRDM2, TSC2, PRDM16, CRNKL1, POLQ, GNAS, CHST11, BCORL1, BTK, BRCA1, GOLGA5, SVIL, INTS1, NUMA1, SMC4, MEGF6, TCF7L2, ARID4A, SLC25A10, PTPRU, RECQL4, FLCN, BPTF, DCC, NIN, VIM, PPFIA4, TRIO, ARHGAP26, ARHGEF10, RTN4, PRKAR1A, CIITA, MB21D2, NCK1, TSHZ3, KNSTRN, MAST2, MAP3K1, USP44, LAMA2, ERC1, ATF7IP, EPHB6, SPECC1, NCOR2, AHNAK2, TET1, MUC4, STRN, NUP214, MKI67, APC, MYH9, CEP89, AK9, ARID1A, CEP290, TCF3, MLLT10, CBLC, XRN1, RNF213, WNK1, GPC3, CRTC1, WNK2, KMT2B, CRTC3, TFRC, IKZF1, ERBB3, SYNE1, LRP6, PABPC1, PTGS1, LRP1B, EZH2, TGOLN2, ZFHX3, LRRK2, MACF1, ANKRD6, PTPRF, FANCI, TMPRSS2, PIK3CG, WWTR1, PWP1, ERBB2, TCF4, LEF1, WASF3, N4BP2, PIM1, PRPF40B, IRF6, BRWD1, STAT5B, KNL1, ANKRD11, LTBP1, RAD17, LRPPRC, AFF1, ARFGEF1, PAX5, MUC20, PDE4DIP, EPPK1, GRIN3A, ARID5B, ERBIN, BCL3, NCOA3, DMD, PREX2, MAP4, BAZ2B, MYH14, ASPSCR1, MYOD1, ERCC5, H1-2, CSF1R, PDCD1LG2, CSMD3, NRG1, EPHB2, KMT2D, JAK3, PAX8, KALRN, NAV3, MAP4K3, TRIP10, KIF20B, MYO5A, PML, XPC, RAG1, MSH2, PTCH1, NUTM1, IREB2, RET, AHNAK, SMYD4, GLI1, COL18A1, NSD1, BIRC6, CBLB, CLSPN, MAPK8IP1, MSR1, MAP3K4
Column: mmc1.xlsx-Supplementary_Table_1-Gene

Paper: PMC11141279
